Paper: PMC12107461
Source: Rummagene, which extracts columns of genes from supplementary tables. Genes are given as human symbols even where the study used another organism, and not in the table's order.

Column: svn-10-2.nxml-Table_1-Exposure; svn-10-2.nxml-Table_2-Exposure
Genes (6): KL, PSMA4, SLC22A4, GPR160, PRCP, LTBP4
